Paper: PMC8709578 (part 7 of 7)
Source: Rummagene, which extracts columns of genes from supplementary tables. Genes are given as human symbols even where the study used another organism, and not in the table's order.

Column: elife-69843-supp4.xlsx-ERα_ChIA-PET_ChIP-seq_common-Unnamed_5; elife-69843-supp4.xlsx-ERα_ChIA-PET_ChIP-seq_common-Unnamed_13
Genes (1029): A2M AACS ABAT ABCA12 ABCA3 ABCC6 ABHD12B ABHD2 ABTB2 ACAD8 ACE ACKR2 ACKR3 ACP6 ACTL7B ACTL8 ACTN4 ADAM28 ADAMTSL3 ADAMTSL5 ADCY1 ADCY9 ADORA3 ADRB1 AFAP1L2 AFF4 AGR3 AK3 AKAP1 AKAP6 AMFR AMOTL1 AMT AMZ1 ANKFY1 ANKRD2 ANKRD29 ANKRD46 ANKRD55 ANPEP ANXA2 ANXA9 AOPEP AP1B1 AP3B1 AP4E1 AP5Z1 APBB2 AREG ARFGEF2 ARHGAP35 ARHGAP42 ARHGEF10L ARHGEF18 ARHGEF26 ARID1B ARID5B ARL14EP ARRB1 ARSG ARVCF ASAP2 ASB13 ASPRV1 ATP1A1 ATP2A2 ATP6AP2 ATP6V1G1 ATP8B1 ATP9B ATRNL1 ATXN1 ATXN7L1 ATXN7L3B AXIN1 AZIN1 B3GALNT1 B3GNT6 B4GALNT3 BACE1 BANK1 BANP BARX2 BATF BCL11B BCL6 BCO1 BCR BDKRB2 BHLHE41 BICD2 BMERB1 BMP3 BMPER BMPR1A BOD1L2 BRF2 BRI3 BRI3BP BRINP3 BSN BTD BZW1 C10orf90 C14orf132 C19orf33 C1GALT1C1 C1QTNF6 C6orf132 C8orf88 C9orf57 CABLES1 CACNA1D CACNA1I CACNG4 CALCR CALML5 CAMTA1 CAND1 CAP2 CAPN12 CAPN8 CAPZB CARM1 CARTPT CASKIN2 CASP7 CASTOR1 CASZ1 CATSPER3 CAV2 CCDC170 CCDC70 CCDC88C CCND1 CCNL1 CCR7 CD160 CD180 CD22 CD276 CD44 CD47 CD9 CDH1 CDH17 CDH18 CDH26 CDH5 CDHR3 CDK1 CDK5RAP1 CDK5RAP2 CDKL4 CELSR1 CELSR2 CEMIP2 CHD9 CHGA CHI3L1 CHPT1 CHRNA9 CHSY1 CILP2 CIMIP1 CLASP2 CLCN4 CLDN24 CLEC2L CNTROB COG7 COL18A1 COL21A1 COL22A1 COL5A1 COL5A2 COLEC12 COMP COMTD1 COPS8 COX5A COX6C COX7A2L CPA6 CPB2 CPT1A CRIP3 CSAD CSGALNACT2 CSK CSTPP1 CTAG2 CTBP1 CTBP2 CTSD CUX1 CWH43 CXCR4 CXXC5 CYB561 CYFIP1 CYP1B1 CYP4F11 CYP4F8 CYP8B1 DAAM1 DAB2IP DAPK1 DAPL1 DCAF10 DCAKD DCN DDX47 DECR1 DEGS2 DGKD DGKZ DHRS2 DHRS3 DICER1 DIP2C DLC1 DLG5 DLX3 DLX4 DMRT2 DNAJA1 DNAJB12 DNAJB6 DNAJC1 DNAL1 DNASE1L1 DNMT3A DNPEP DOCK1 DOCK4 DOK7 DOP1B DOT1L DPP4 DTNBP1 DUSP6 DYNC2I2 DYRK1A DYSF E2F6 EBAG9 ECE1 EDF1 EDN1 EEIG1 EFCAB10 EFNA5 EFR3B EGFL6 EGR3 ELAPOR1 ELF1 ELF3 ELL ELOVL2 ENDOV ENPP2 ENTPD3 ENTREP1 EPB41L1 EPC2 EPS15 EPS15L1 ERN1 ESR1 ESRP2 EVL EXO1 EXOC6 EZR F8 FABP3 FABP6 FAM174B FAM178B FAM241A FAM9C FASN FAT1 FAT4 FAXDC2 FBP1 FBXO34 FCN2 FECH FEM1A FFAR4 FGD2 FGD3 FGF10 FGF19 FGF3 FGFBP2 FGFR2 FHL1 FHL2 FIGN FILIP1L FKBP4 FLNA FLNB FLVCR2 FLYWCH1 FMN1 FOS FOSL2 FOXA1 FOXC1 FOXK1 FOXK2 FOXN1 FOXP1 FTO FXYD4 FXYD6 FZD7 GADD45B GALNT5 GAPVD1 GAS6 GAS7 GATA3 GATA4 GATA5 GATA6 GATD3 GDF15 GET4 GFRA1 GFRA2 GINS3 GJA4 GMDS GNAQ GNG7 GNL3L GNPNAT1 GOLPH3 GPC6 GPR26 GPR37L1 GPR68 GPRIN1 GREB1 GREB1L GRHL2 GRIA3 GSE1 GSG1 GSG1L GSK3B GUCA2A GUCA2B GUCD1 GZF1 H1-8 HAAO HAPSTR1 HAUS1 HCK HDDC2 HES1 HIPK2 HIVEP3 HK1 HK2 HKDC1 HOMER2 HORMAD2 HOXC10 HPN HS6ST1 HSD17B2 HSPA4 HSPB8 HTRA4 ICAM2 ICOS ICOSLG IER3 IER5 IER5L IGFBP1 IGSF5 IKBKG IL12A IL24 IL6ST INHBB INPP4B INPP5A INS INSYN1 IP6K3 IPPK IRX1 IRX3 ISYNA1 ITGB2 ITGB5 ITIH6 JAK1 JAK2 JAKMIP1 JARID2 JUP KAT6B KAZN KCNAB2 KCNC1 KCNC2 KCND3 KCNJ11 KCNJ6 KCNK17 KCNK6 KCNQ1 KCTD3 KCTD6 KDM4B KEAP1 KIAA0232 KIF13B KIF21A KIF26A KIF4B KIT KITLG KL KLF10 KLF11 KLF16 KLF4 KLF9 KLHDC7A KLHL14 KLHL4 KLHL8 KLK12 KLK14 KLK6 KRR1 KRT13 KRT18 KRT19 KRT24 KRT37 KRT8 KRT80 KRT83 KRT85 KRTAP5-7 LAMA3 LAMC1 LAPTM4A LAPTM4B LDLRAD4 LGALS2 LGSN LHX4 LMAN1L LMNTD1 LMX1B LONRF2 LOXL1 LOXL4 LPCAT1 LPP LRFN5 LRRC18 LRRC58 LRTM2 LSM3 LSM6 LTBP1 LYPD1 LYPD6 LYPD6B LYRM1 LYRM9 LYZL1 LYZL2 MACF1 MACROH2A1 MACROH2A2 MAD1L1 MAF MAGEB17 MAL MALRD1 MANEA MAP2K7 MAP3K14 MAP3K8 MAP4K3 MAP6D1 MAPKAP1 MATCAP2 MAX MBOAT1 MBP MCCC2 MCF2L MCFD2 MCHR1 MCRIP2 MDM4 ME3 MEAK7 MECOM MED13L MEGF9 MESP2 METRNL MGAT3 MGP MGST2 MICAL2 MICOS10 MIDEAS MINDY1 MLLT10 MLN MLPH MLXIP MLYCD MMP17 MOB2 MPHOSPH6 MPPED1 MPPED2 MREG MRFAP1 MRGPRD MRPL14 MRPS10 MRPS18A MRPS33 MSI2 MSLN MSRB2 MTMR12 MUC1 MYB MYBBP1A MYEOV MYL10 MYLK MYO15B MYO3B MYOF MYOG N4BP3 NAB2 NAIF1 NARS2 NAT9 NAV2 NCAM2 NCKAP5 NCKAP5L NCMAP NCOA1 NCOR2 NDST2 NEB NECAB1 NEFH NFASC NFIB NFKBIA NFX1 NHERF1 NHSL1 NIBAN2 NKAIN1 NMD3 NNMT NOCT NOXRED1 NPC1 NR0B2 NR2F2 NR5A2 NR6A1 NRCAM NRIP1 NT5C2 NTAQ1 NTM NTMT1 NTRK2 NXNL2 NYAP2 OCIAD1 ODF1 OPHN1 OPRM1 OR10H4 OR13H1 OR6B3 ORAI2 OSGIN1 OSTF1 OXR1 P2RX4 P2RX7 P2RY2 PADI3 PADI4 PAK4 PALLD PARD3B PBX4 PCYT1A PDE4C PDE8B PDIA2 PDLIM1 PDP1 PDXDC1 PGCKA1 PGLYRP2 PGR PGS1 PIEZO2 PIM1 PIP4K2A PITPNC1 PKD2L2 PKDCC PKIB PKP4 PLA2G4E PLAC1 PLCD3 PLCL2 PLCZ1 PLEK2 PLEKHA7 PLEKHF2 PLEKHG6 PLEKHH1 PLXNA1 PLXNA4 PMAIP1 POFUT3 POMT2 POU1F1 POU3F4 PPARG PPARGC1B PPFIA1 PPL PPP1R12B PPP1R3B PRAG1 PRDM1 PRDM6 PRELID2 PREX1 PRG4 PRKAG2 PRKAR1A PRKCD PRKCE PRLH PRR23E PRR5 PRSS23 PRSS27 PRXL2A PSD4 PSMA6 PTGES PTGIS PTMA PTP4A1 PTP4A2 PTPN1 PTPRG PTPRK PTPRO PUM2 PXDC1 PYGL QSOX1 RAB30 RAB31 RAB40C RAD23B RAD51B RAMP3 RAP1GAP RAPGEFL1 RARA RASEF RASGRP1 RASSF3 RBM43 RBM47 RCBTB1 RD3 REEP3 RERG RET REV1 RFT1 RFTN1 RGS9 RHCG RHO RHOB RHOBTB3 RHOD RHOF RIMS2 RIN2 RNF139 RNF144A RNF32 RPEL1 RPL38 RPRD1B RPS6KA3 RPS6KL1 RRBP1 RREB1 RTL6 RTL9 RTN4 RUNX1 RXRA S100G S100P SARDH SASH1 SBNO2 SCAMP4 SCARB1 SCGB3A1 SCN8A SCNN1A SCNN1B SCOC SDK1 SDK2 SEC14L5 SEC61A1 SEMA3C SEMA3D SEPTIN9 SERGEF SERPINA6 SERPINF1 SETBP1 SFMBT1 SGCA SGMS1 SH3BGR SH3BP4 SH3BP5 SH3RF2 SHANK2 SHQ1 SHROOM1 SIAH2 SIDT2 SIGLEC15 SIM1 SINHCAF SKIL SLC13A2 SLC14A2 SLC19A1 SLC19A2 SLC1A1 SLC1A2 SLC1A4 SLC1A5 SLC24A3 SLC25A36 SLC25A42 SLC25A45 SLC26A1 SLC29A1 SLC2A1 SLC35D4 SLC35F6 SLC37A1 SLC38A1 SLC38A4 SLC40A1 SLC6A6 SLC7A13 SLC7A2 SLC7A5 SLC9A2 SLF2 SMAD3 SMAD7 SMCO3 SMIM15 SMIM18 SMOC2 SMOX SMPD3 SMS SMTNL2 SMU1 SNAP29 SNRK SNTB1 SNX10 SNX24 SNX29 SOCS1 SOS1 SOWAHC SP3 SPATA12 SPATA2 SPATA9 SPATS2L SPECC1L SPIN1 SPINK13 SPINK4 SPINK7 SPOCD1 SPOPL SPPL2A SPTBN2 SPTBN4 SPTSSB SREBF1 SRGAP1 SRSF10 SSR3 ST3GAL4 ST8SIA6 STARD13 STAT6 STC1 STC2 STK11 STK24 STN1 STOML3 STRADA SUGP2 SULT2B1 SUMO4 SUSD1 SVEP1 SVIL SYBU SYNDIG1 SYNE2 SYNJ2 SYPL1 SYT1 SYT12 SYT8 SYTL2 SYTL3 TAC4 TAF1C TAF8 TARS1 TASOR2 TATDN1 TBC1D16 TBC1D4 TBC1D9 TBCA TBKBP1 TBL1X TCIRG1 TDRD9 TEAD1 TET2 TEX36 TFAP2C TFF1 TFF2 TFF3 TGIF2 TGM2 TH THADA THBS1 THOC5 TIAM1 TIFA TIMCC TIPARP TKTL2 TLE1 TLE3 TLR5 TMCC1 TMED8 TMEM120B TMEM130 TMEM164 TMEM18 TMEM186 TMEM229B TMEM270 TMEM38B TMEM64 TMIGD3 TMPRSS11A TMPRSS13 TMPRSS2 TMPRSS3 TMPRSS4 TNNT2 TNS1 TNS3 TOB1 TOP6BL TP63 TPBG TPD52L1 TPM1 TPRG1 TRABD2B TRAPPC9 TRIM46 TRIM55 TRMU TRPM7 TRPS1 TSEN2 TSKU TSNARE1 TSPAN15 TSPAN5 TSPYL5 TTC39A TTC6 TUBB8 TUBGCP3 UBALD1 UBE2I UBE2T UBE3C UHRF1 ULK1 UMODL1 UNKL UPF1 UPP2 UQCC2 UQCR10 USP25 USP31 USP35 USP38 USP40 UST UVRAG VAMP3 VASN VAV2 VAV3 VCAN VEGFA VEPH1 VLDLR VPS13C VPS26C VPS37A VTCN1 VWA2 VWA5B1 VWC2L VWF VXN WASHC5 WDR35 WDR45B WDR64 WDR81 WFIKKN2 WHRN WIPF1 WWC1 WWC3 WWOX WWP1 XBP1 XRCC2 XRCC3 XYLT1 XYLT2 YTHDF1 YWHAZ ZBTB20 ZBTB40 ZC3H4 ZDHHC14 ZDHHC20 ZDHHC22 ZFHX3 ZFP36L1 ZHX2 ZIC3 ZMIZ1 ZMYND11 ZNF185 ZNF346 ZNF385B ZNF462 ZNF609 ZNF703 ZNF750 ZNF79 ZNRF1 ZSWIM6 ZWINT

Column: elife-69843-supp4.xlsx-ERα_ChIA-PET_HSF1_common-Unnamed_5; elife-69843-supp4.xlsx-ERα_ChIA-PET_HSF1_common-Unnamed_13
Genes (130): ADAMTSL3 ADCY9 ADORA3 AKAP1 ANXA9 AOPEP APBB2 ARFGEF1 ARSG ASB13 ATXN7L3B AXIN1 CACNG4 CALML5 CAMTA1 CAP2 CARTPT CAV2 CD47 CDH1 CDH18 CDHR3 CDKL4 CELSR2 CEP350 CHRNA9 CHSY1 COPS8 CTBP2 CTSD CYB561 DICER1 DNAJB6 E2F6 EEIG1 ELF3 FGF3 FOXC1 GADD45B GATA4 GLS GPR37L1 GREB1 GRHL2 GSE1 GSG1 HES1 HFM1 ICOSLG IP6K3 IRF8 JARID2 KICS2 KIF21A KRR1 KRT18 KRT8 KRT80 LAMA3 LAPTM4A LHX4 LLGL2 LYRM1 LYZL1 MAP3K8 MAPKAP1 MESP2 MIDEAS MLPH MMP17 MRPS23 MUC1 MYOF N4BP3 NAIF1 NBPF1 NOXRED1 ODF1 OPA3 P2RY2 PDZK1 PIM1 PKP1 PLCG1 PLEKHG6 POU1F1 PRDM1 PREX1 PRKCE PRLH PSMA6 RET REV1 RHOB RIN2 RXRA SBNO2 SCARB1 SEMA3C SIGLEC15 SLC22A15 SLC38A1 SMAD7 SMTNL2 SPOPL SPPL2A SPTSSB ST3GAL4 STN1 SYT12 TBC1D16 TBKBP1 TFAP2C TIAM1 TIMCC TMEM130 TMPRSS4 TNS1 TOB1 TPD52L1 TRPS1 TTC16 VAMP3 WFIKKN2 WWC1 WWP1 XRCC3 ZFHX3 ZFP36L1 ZHX2

Column: elife-69843-supp4.xlsx-ERα_ChIP-seq_HSF1_common-Unnamed_5; elife-69843-supp4.xlsx-ERα_ChIP-seq_HSF1_common-Unnamed_13
Genes (269): ABCB4 ABCC1 ABHD11 ADAMTSL3 ADCY9 ADORA3 ADRM1 AKAP1 ALDH3B1 ALDOA AMZ1 ANXA9 AOPEP APBB2 ARFGEF2 ARHGAP24 ARHGEF10L ARL17A ARRB1 ARSG ASAP3 ASB13 ATG13 ATP1A1 ATXN7L2 ATXN7L3B AXIN1 AXIN2 B3GALNT1 BPTF BRPF1 BSX BTRC C1orf21 CABLES1 CACNG4 CALML5 CAMTA1 CAP2 CAV2 CCDC138 CD47 CDH1 CDH18 CDHR3 CDKL4 CERS2 CHGA CHRNA9 CITED4 CNNM4 COPS8 CORO2A CPT1A CROCC CST6 CTBP2 CTSD CTSH CUEDC1 CYB561 DCDC1 DICER1 DNAJB6 E2F6 EAPP EDC4 EEIG1 EGR3 ELF3 EMP2 EMX1 EN1 EOLA2 ERG28 ERH EXOSC8 FBXW10B FCGR2A FERRY3 FGF3 FOXC1 FUT1 FXR1 GADD45B GAPVD1 GATA4 GNA14 GNRH1 GPR37L1 GPRC5A GRAMD1A GRAP GRAPL GREB1 GRHL2 GSE1 GSG1 HDGFL3 HEPHL1 HES1 HSPB1 ICOS ICOSLG IGFBP4 IP6K3 IRF2BPL JARID2 KCNK5 KDM3B KIAA0586 KICS2 KIF21A KLF4 KLHL35 KRR1 KRT18 KRT8 KRT80 LAMA3 LAPTM4A LHX4 LLGL2 LOXL1 LRATD2 LRRC37A3 LYRM1 LYZL1 MAP3K8 MAPKAP1 MESP2 METRNL MIDEAS MLPH MMP17 MORF4L1 MPP7 MRC2 MREG MSI2 MTSS2 MUC1 MYBPC1 MYC MYO15B MYOF N4BP3 NAIF1 NANS NBPF1 NCOR2 NOXRED1 NRXN3 NYAP2 ODF1 OR6B3 P2RY2 PABPC1 PADI3 PAX9 PCTP PKIA PLEKHG4B PLEKHG6 PLOD2 PNPLA7 POLG2 POU1F1 PPIAL4D PPP1R37 PREX1 PRKAG2 PRKCE PRLH PROSER2 PSCA PSMA6 PSMC3 PSMC5 RAB15 RALGAPA2 RCOR3 REM2 RET REV1 RHOB RIN2 RPEL1 RPS26 RSBN1 RUNX2 RXRA RYBP SBNO2 SCARB1 SETD1A SIGLEC15 SIPA1L3 SLC1A2 SLC25A19 SLC38A1 SMAD7 SMARCD2 SMTNL2 SNTB1 SOX3 SOX8 SPOPL SPPL2A SPRED2 SPTBN2 SPTSSB SRSF3 ST3GAL4 STARD13 STN1 SUCNR1 SULT1A3 SULT2B1 SURF4 SWI5 SYT12 SYT8 TBC1D16 TBKBP1 TFAP2C TFF1 TGFA TIAM1 TIMCC TIMM29 TMEM11 TMEM184A TMEM94 TMPRSS4 TNFSF8 TNS1 TOB1 TP53TG3 TPBG TPD52L1 TRIM25 TRIM33 TRPS1 TSC1 TSHZ2 TUBB8 UBE2H UBE2Z UPK3A VAMP3 VPS13B VPS9D1 WDR74 WDR93 WFIKKN2 WWC1 WWP1 XRCC3 YBEY YPEL2 ZBTB7B ZDHHC7 ZFAT ZFHX3 ZFP36L1 ZHX2 ZNF408 ZNF768

Column: elife-69843-supp4.xlsx-All_common_peaks-Unnamed_5; elife-69843-supp4.xlsx-All_common_peaks-Unnamed_13; elife-69843-supp4.xlsx-All_common_peaks-Unnamed_21
Genes (108): ADAMTSL3 ADCY9 ADORA3 AKAP1 ANXA9 AOPEP APBB2 ARSG ASB13 ATXN7L3B AXIN1 CACNG4 CALML5 CAMTA1 CAP2 CAV2 CD47 CDH1 CDH18 CDHR3 CDKL4 CHRNA9 COPS8 CTBP2 CTSD CYB561 DICER1 DNAJB6 E2F6 EEIG1 ELF3 ESR1 FGF3 FOXC1 GADD45B GATA4 GPR37L1 GREB1 GRHL2 GSE1 GSG1 HES1 ICOSLG IP6K3 JARID2 KIF21A KRR1 KRT18 KRT8 KRT80 LAMA3 LAPTM4A LHX4 LYRM1 LYZL1 MAP3K8 MAPKAP1 MESP2 MIDEAS MLPH MMP17 MUC1 MYOF N4BP3 NAIF1 NOXRED1 ODF1 P2RY2 PLEKHG6 POU1F1 PREX1 PRKCE PRLH PSMA6 RET REV1 RIN2 RXRA SBNO2 SCARB1 SIGLEC15 SLC38A1 SMAD7 SMTNL2 SPOPL SPPL2A SPTSSB ST3GAL4 STN1 SYT12 TBC1D16 TBKBP1 TFAP2C TIAM1 TIMCC TMPRSS4 TNS1 TOB1 TPD52L1 TRPS1 VAMP3 WFIKKN2 WWC1 WWP1 XRCC3 ZFHX3 ZFP36L1 ZHX2
